Paper: PMC8224072
Source: Rummagene, which extracts columns of genes from supplementary tables. Genes are given as human symbols even where the study used another organism, and not in the table's order.

Column: cells-10-01275.nxml--Pathway
Caption: mutation was seen in concurrence with mutations in relevant molecular signaling pathways (Figure 2, **Table 3**)  List of identified prevalent mutations co-occurring with KRAS A59T mutations in CRC, sorted in the context of molecular pathwaysAPCTP53SMAD21GNASJAK2NF1PIK3CAPTCH1MSH623ARID1ACDKN1BBCL9
Genes (33): PPP2R1A MLH1 NRAS PRKDC SMAD4 EP300 FLCN BRIP1 ARID2 KMT2D SMARCB1 ERBB3 KDM6A KMT2A SUFU CDC73 PTEN EGFR NSD1 PIK3R1 POLE CIC WT1 VHL MTOR FAS HNF1A BARD1 DICER1 SMARCA4 JAK1 ATM RNF43

Column: cells-10-01275.nxml--Test_NGS
Genes (12): MSH6 JAK2 BCL9 PIK3CA TP53 ARID1A GNAS SMAD2 APC PTCH1 CDKN1B NF1
